Paper: PMC2771047
Source: Rummagene, which extracts columns of genes from supplementary tables. Genes are given as human symbols even where the study used another organism, and not in the table's order.

Column: 1471-2164-10-490-S13.XLS-NonRedundantListColdIndAngGenes-Unnamed_2
Caption: cold temperature. Finally, cross-referencing these genes found 171 cold induced angiogenic genes (additional file **13**)  Additional file 13This table contains the 171 predicted cold induced angiogenesis genes  Click here for file
Genes (171): A2M, ABLIM3, ACTC1, ACTR3, ADIPOR1, ADIPOR2, AHSG, APOA4, APOC2, APOE, ARPC3, ATG9A, ATP5F1A, ATP5F1B, ATP5PF, ATP6AP2, AZIN1, B2M, BAG3, BCKDK, BNIP3L, BRD3, BSG, C3, CALM1, CAPZB, CBS, CD63, CD68, CD74, CFL2, CHRNA1, CIRBP, CLTC, COX5B, CP, CRIPT, CRYAB, CS, CSNK1A1, CST3, CTSB, CTSL, CUX1, DNAJA2, DNAJA3, DUSP1, EEF2, EIF2AK2, EIF2S1, EIF2S3, EIF4E, ELOC, FAM162A, FGA, FH, FIS1, FN1, GAPDH, GDI2, GPX4, GRIN1, GRN, GRWD1, GSTO1, HADHA, HDAC5, HIF1A, HLF, HMGB1, HMGN2, HNRNPC, HSP90AB1, HSPA8, HSPE1, HSPG2, IL6ST, ITCH, ITGAL, KLF9, LAMP1, LDHA, LGALS9, MAPK1, MEF2C, MELTF, METAP2, MGST1, MMP9, MSN, NFE2L2, NFKBIA, NOL7, NPM1, NR1D1, NUCB2, NUCLEOLIN, NUPR1, PCBP2, PDLIM7, PFKFB4, PIP5K1A, PLAUR, PLG, PLIN2, PLPP1, PMM2, PPA1, PPM1G, PRKAB1, PRSS1, PRSS2, PRXL2A, PSAP, PSMA3, PSMC2, PSMC3, PSMD4, PTP4A1, PTPA, PTPN23, PYGB, PYGM, QSOX1, RAB1A, RAC2, RACK1, RALBP1, RANBP1, RASSF2, RHOA, RHOT1, RPL17, RPL30, RPL5, RPS29, RTN1, RTN4, S1PR4, SDHA, SDHD, SELENOP, SEPTIN7, SERPINC1, SET, SLC25A5, SLCO1C1, SMAD6, SOD2, SREBF2, SRGN, SRI, SRP54, ST3GAL3, STC1, TBCA, TCP1, TJP2, TPM3, TUBB4B, TXN2, UBA1, UBAC1, UBC, UBE2N, UQCR10, VAPA, VBP1, VCP, WTAP, YWHAZ

Column: 1471-2164-10-490-S12.XLS-HeartTissueDifferentialcDNAs-Unnamed_9
Caption: number of up-regulated cDNAs for heart was 748, 270 non-redundant genes, and for muscle **12**  Additional file 12This file contains a list of cDNAs that were found to be up-regulated in the Gracey et al. 2004 data set from all three different re-analysis methods  Click here for file
Genes (270): ABCF2, ABHD12, ACAA2, ACAD9, ACADS, ACADVL, ACO2, ADIPOR2, AMY2A, API5, APOA4, ARL6IP5, ARPC3, ASTL, ATP5F1D, ATP5MC3, ATP5MF, ATP5MK, ATP5PB, ATP5PF, ATP6V0C, AURKAIP1, BCKDK, BLCAP, BRK1, BSG, BTF3L4, BZW2, C3, CALM1, CAPNS1, CAPZB, CCDC86, CCNL1, CCT3, CCT4, CCT5, CCT6A, CCT7, CD63, CD68, CD74, CFL2, CHRAC1, CIAPIN1, CIRBP, CLPX, CMBL, CNBP, COPS3, COX5B, COX6B1, COX6C, COX7A2L, COX7B, COX7C, CST3, CYCS, DAZAP1, DBI, DDX21, DDX24, DDX46, DDX56, DENR, DERL1, DHRS4, DNAJA3, DNAJC9, DRG2, DTYMK, ECI1, EIF2AK2, EIF2S1, EIF2S2, EIF4E, EIF6, ELOC, ETFB, ETFDH, FAM162A, FIS1, FKBP3, FKBP9, FUNDC2, FXYD1, GALC, GAPDH, GAPDHS, GATD3, GOT1, GOT2, GPT2, GRN, GRPEL1, GRWD1, GSTM3, GTF2B, GTF2F2, H1-0, H2AC21, HADHA, HADHB, HBZ, HLF, HMGB1, HMGB2, HMGB3, HMGN2, HNRNPA0, HNRNPAB, HPRT1, HSDL2, HSPA8, HSPE1, IDH1, IK, IL6ST, ITM2B, KDM6B, KRT16, LANCL1, LDHA, LEAP2, LGALS9, LSM12, LSM7, LYG2, LYZL1, MAK16, MAPRE3, MARCKSL1, MCRIP2, MCTS1, METAP2, MICOS13, MMP9, MRPL12, MRPL4, MRPL47, MTMR1, MYBPH, MYL6, NDUFB6, NFKBIA, NIP7, NOAZFP, NOB1, NPEPL1, NPM1, NPM3, NR1D1, NUCLEOLIN, NUDC, OAZ1, OSTC, PDHA1, PEX19, PFKFB4, PGRMC1, PHB2, PLAUR, POLR2C, PPA1, PPDPF, PPP2CA, PRDX3, PRDX5, PRPF8, PRPS1, PRSS1, PRSS2, PSMA1, PSMA3, PSMA5, PSMA8, PSMB1, PSMB3, PSMB5, PSMB7, PSMB9, PSMC1, PSMC2, PSMC3, PSMC4, PSMD11, PSMD13, PSMD14, PSMD2, PSMD4, PSMD7, PSMD8, PTGES3, PTMA, PTP4A1, PTPA, PTPN23, QKI, RANBP1, RAP1B, RBM8A, REEP5, RFXANK, RHOA, RNPS1, RPL35A, RPS21, RTN1, RTN4, S1PR4, SAP18, SART1, SCD5, SDHC, SDHD, SEC11A, SELENOP, SELENOW, SERBP1, SET, SF3A2, SGTA, SLC16A9, SLC25A5, SLU7, SMAD6, SMNDC1, SMPX, SNAP91, SNRPA1, SNRPD2, SNRPD3, SNU13, SOD2, SPCS3, SRGN, SRI, SRSF3, SRSF6, SSR2, SSU72, STT3A, SUCLG1, TBCE, TBPL1, TCP1, TIMM10, TIMM22, TKT, TMBIM6, TMED10, TMED2, TMEM47, TOMM22, TOMM5, TPI1, TPM3, TUBA1A, TUBB2A, TUBB4B, TXN2, TXNDC9, TXNL1, UBE2N, UCHL3, UPB1, UQCRQ, VBP1, VCP, YWHAZ

Column: 1471-2164-10-490-S12.XLS-MuscleTissueDifferentialcDNAs-Unnamed_9
Genes (582): A2M, ABCB8, ABCF2, ABHD12, ABLIM3, ACAA2, ACADM, ACADS, ACADVL, ACER2, ACO2, ACTC1, ACTR3, ADIPOR1, ADSL, AGXT, AHSG, ALAS1, ALDOA, AMDHD2, AMPD3, AP3S2, APOA4, APOB, APOBEC2, APOC2, APOE, AQP12B, ARF1, ARFGAP2, ARFRP1, ARG2, ARGLU1, ARPC4, ASB2, ATG14, ATG9A, ATP2A1, ATP5F1A, ATP5F1B, ATP5F1C, ATP5F1D, ATP5MC3, ATP5MJ, ATP5MK, ATP5PB, ATP6AP2, ATP6V0C, ATP6V1D, AZIN1, B2M, BAG3, BASP1, BCAT1, BCKDK, BICDL1, BLCAP, BMAL1, BMERB1, BNIP3L, BRD3, BZW2, C3, C9orf78, CALM1, CBS, CCDC141, CCDC86, CCT3, CCT4, CCT5, CCT7, CCT8, CD63, CD74, CELA1, CENPV, CFB, CFL2, CHAC1, CHCHD1, CHCHD2, CHIA, CHMP1A, CHN2, CHRNA1, CIRBP, CKM, CLPX, CLTB, CLTC, CMBL, CNBP, COG5, COPS3, COQ10B, COQ9, COX5A, COX6B1, COX6C, COX7A2L, COX7B, COX7C, CP, CREBZF, CRELD1, CRIPT, CRYAB, CS, CSGALNACT2, CSNK1A1, CTH, CTSB, CTSL, CUX1, CWC15, CYC1, CYCS, CYTH1, DCAF10, DCTN3, DDHD2, DDX21, DDX46, DECR1, DENR, DERL1, DES, DHCR7, DHRS1, DHX57, DIO1, DLAT, DLD, DNAJA2, DNAJA3, DNAJB5, DNAJC15, DRG2, DUSP1, ECI1, EEF2, EIF1AX, EIF1B, EIF2S2, EIF2S3, EIF3A, EIF3G, EIF4E, EIF5A, EIF6, ELOC, EMC4, ENO3, EPDR1, ETF1, ETFA, ETFB, ETFDH, ETNPPL, F8A2, FBXO28, FBXO32, FGA, FH, FIS1, FKBP5, FN1, FTSJ1, FUNDC2, FXR1, G3BP1, G6PD, GABARAP, GABARAPL2, GABPA, GALC, GALM, GAMT, GAPDH, GAPDHS, GCN1, GDI2, GHITM, GMPR2, GOT1, GPD1, GPM6B, GPR137C, GPT2, GPX4, GRAMD2B, GRHPR, GRIK2, GRIN1, GRN, GRPEL2, GSTM3, GSTO1, GUCY1A1, H1-0, H2AC21, H2BC21, H3-3B, HACD2, HADHA, HADHB, HAL, HAPSTR1, HCCS, HDAC5, HERC1, HIF1A, HIGD2A, HK1, HLF, HMGB3, HNRNPA0, HNRNPAB, HNRNPC, HPRT1, HPX, HSCB, HSDL2, HSP90AB1, HSPA8, HSPE1, HSPG2, IDH2, IFT20, IK, INHBB, ISCU, ISY1, ITCH, ITGAL, ITIH3, ITM2B, JOSD1, KAT8, KCMF1, KIAA0586, KIAA1191, KIN, KLF9, KLHL31, KLHL6, KPNB1, KRT16, LAMP1, LANCL1, LDHA, LEAP2, LGALS9, LRPPRC, LRRC59, LSM12, LSM7, LTBP1, LXN, LYZL1, MACF1, MAK16, MAP1LC3A, MAP3K4, MAPK1, MAPKAPK3, MAPRE3, MARCKSL1, MASP1, MCCC2, MCRIP2, MDH1, MDH2, MED9, MEF2C, MEIS1, MELTF, MFSD6, MGARP, MGST1, MICOS13, MID1IP1, MIOX, MOB1B, MPP1, MRM2, MRPL12, MRPL19, MRPL2, MRPL24, MRPL4, MRPL44, MRPL47, MRPL54, MRPS11, MRPS16, MRPS18A, MS4A4A, MSL1, MSN, MTPN, MTSS2, MXI1, MYH4, MYH7, MYL1, MYLIP, NAA40, NDFIP1, NDUFA2, NDUFC2, NDUFS2, NDUFS3, NDUFS8, NEB, NEK6, NFE2L2, NFIL3, NFU1, NIP7, NMNAT1, NNT, NOB1, NOCT, NOL7, NOP10, NOP58, NPEPL1, NR1D1, NR5A2, NSD3, NUB1, NUCB2, NUPR1, OAZ1, OAZ2, OCIAD1, PAFAH1B3, PARL, PCBP2, PCYT1B, PDCL3, PDHA1, PDLIM5, PDLIM7, PECR, PERP, PEX19, PFKFB1, PFKFB4, PFKM, PFN2, PGM1, PHB2, PHKG1, PIGS, PIP5K1A, PKM, PLAUR, PLEC, PLG, PLIN2, PLLP, PLPP1, PMM2, PMP22, POLDIP2, POLR2C, POLR2H, PPARGC1B, PPDPF, PPM1B, PPM1G, PPP1R27, PPP2CA, PPP2CB, PPP2R2D, PRKAB1, PRLH, PRPF40A, PRPF6, PRSS1, PRSS2, PRXL2A, PSAP, PSMA1, PSMA2, PSMA3, PSMA5, PSMA6, PSMA8, PSMB1, PSMB3, PSMB5, PSMB7, PSMB9, PSMC1, PSMC2, PSMC3, PSMC4, PSMD11, PSMD13, PSMD14, PSMD2, PSMD4, PSMD6, PSMD7, PSMD8, PTGES3, PTP4A1, PVALB, PYGB, PYGM, QSOX1, RAB1A, RAB35, RAC2, RACK1, RALBP1, RAN, RANGRF, RAP1B, RASSF2, RBM24, RBM4B, RBM8A, REEP5, RGCC, RHOT1, RIC1, RNF128, RNF6, RNPS1, RPF1, RPL17, RPL3, RPL30, RPL5, RPS21, RPS29, RPS3, RTF1, RTN1, RTN4, S1PR4, SAR1B, SART1, SC5D, SCD5, SDHA, SDHAF4, SDHC, SDHD, SDR39U1, SELENOP, SELENOS, SELENOT, SENP7, SEPHS2, SERBP1, SERINC1, SERPINC1, SF3A2, SF3B2, SF3B3, SGSH, SGTA, SHBG, SKP1, SLC12A9, SLC16A1, SLC16A9, SLC25A11, SLC25A14, SLC25A3, SLC25A36, SLC25A39, SLC25A40, SLC25A5, SLC27A1, SLC39A13, SLC39A7, SLC47A1, SLCO1C1, SLU7, SMAD6, SNRNP27, SNRPA1, SNRPB, SNRPD3, SNU13, SPPL2B, SPSB3, SREBF2, SRGN, SRL, SRP14, SRP54, SRPRA, SRSF3, SRSF5, SRSF6, SSR2, ST3GAL3, ST8SIA5, STC1, STK24, SUCLG1, SUCO, SUPT16H, SYCN, SYNGR2, SYNPO2, TAF5L, TBCA, TCAP, TCF20, TESK2, TF, TIMD4, TIMM10, TIMM17A, TIMM22, TIMM23, TJP2, TMBIM6, TMCO1, TMED10, TMED2, TMEM160, TMEM254, TOB1, TOMM20, TOMM22, TOMM34, TOMM5, TOMM70, TRIM54, TRIP12, TUBA1A, TUBB2A, TUBB4B, TUBE1, TXLNB, TXNDC9, TXNL1, TXNRD3, UBA1, UBAC1, UBC, UBE2D4, UBE2J2, UBE2K, UBE2M, UBE2N, UBE2R2, UBL3, UBL7, UCP3, UFD1, UGP2, UNC45B, UQCR10, UQCRC1, UQCRC2, UQCRFS1, UQCRQ, USP2, VAPA, VBP1, VCP, VDAC2, VKORC1L1, VTI1A, WDR45, WTAP, YAF2, ZAR1, ZFAND5, ZMPSTE24, ZNF648

Column: 1471-2164-10-490-S11.XLS-AngiogenicGenes-Unnamed_2
Caption: a list of 73 genes were contained in the successful CSRBH results (additional file **11**)  Additional file 11From the 4 methods used to predict angiogenesis genes, this table lists the 908 genes that were predicted as angiogenic  Click here for file
Genes (902): A2M, ABCC1, ABI1, ABLIM3, ACAA1, ACE2, ACP2, ACP5, ACTA1, ACTC1, ACTR3, ACVR1B, ADA2, ADAM8, ADAMTS1, ADCYAP1, ADD1, ADH5, ADIPOR1, ADIPOR2, ADRM1, AFDN, AGT, AHSG, AIFM1, AIFM2, AIMP1, AIMP2, AK1, AKR1B1, ALAD, ALCAM, ALDH7A1, ALOX5, ALOX5AP, ANG, ANGPTL1, ANGPTL3, ANGPTL7, ANPEP, ANTXR2, ANXA1, ANXA2, ANXA3, ANXA5, AOC3, APC, APEX1, APIP, APOA4, APOC2, APOE, APP, ARG1, ARHGAP35, ARPC3, ATG9A, ATP1A1, ATP1B1, ATP5F1A, ATP5F1B, ATP5IF1, ATP5PD, ATP5PF, ATP6AP2, ATP6V1A, AZIN1, B2M, BACH1, BAG1, BAG3, BAIAP2, BCKDK, BCL2, BHLHE40, BIN1, BMPR2, BNIP3, BNIP3L, BPI, BRD3, BSG, BTG1, BUD31, C1QBP, C3, C4B, C5, C7, CA2, CAD, CALM1, CALR, CALU, CANT1, CAP1, CAPG, CAPN1, CAPN2, CAPZA1, CAPZB, CASP1, CASP9, CAST, CAT, CAV1, CAV2, CAV3, CAVIN1, CBR1, CBS, CCDC80, CCL19, CCL20, CCL21, CCN2, CCN4, CCNA1, CCNH, CD151, CD48, CD55, CD59, CD63, CD68, CD74, CD9, CD99L2, CDA, CDC123, CDH1, CDH11, CEBPA, CEBPB, CEBPD, CEL, CENPB, CEP20, CFH, CFI, CFL2, CFP, CGA, CHL1, CHRNA1, CIB1, CIRBP, CLCA4, CLCN3, CLDN11, CLDN15, CLDN3, CLDN4, CLDN7, CLDN9, CLIC1, CLIC4, CLN3, CLTC, CLU, CMA1, CNN2, CNP, COL1A1, COL1A2, COL6A1, COL6A2, COPS5, COX4I1, COX5B, CP, CPB1, CPB2, CPM, CPVL, CREBBP, CRH, CRHBP, CRHR1, CRHR2, CRIPT, CRP, CRYAB, CS, CSNK1A1, CSNK2B, CST3, CTBP1, CTNNA1, CTNNB1, CTSB, CTSD, CTSE, CTSL, CTSS, CTSZ, CUX1, CXADR, CXCL10, CXCL12, CXCL14, CXCL8, CXCR4, CYB5A, CYBA, CYBB, CYGB, CYP19A1, CYP1A1, CYP1B1, CYP2J2, CYP3A4, DAB2IP, DAG1, DAO, DCN, DCP1A, DCTN1, DCXR, DDIT4, DDOST, DHRS2, DIABLO, DIAPH1, DICER1, DIO2, DLG1, DNAJA2, DNAJA3, DPP4, DRAP1, DRD1, DRD2, DRD3, DRD4, DSP, DTNA, DUSP1, DYRK1A, ECHS1, ECM1, EDF1, EEF1A1, EEF1D, EEF2, EFTUD2, EGLN1, EIF2A, EIF2AK2, EIF2S1, EIF2S3, EIF4E, EIF4G2, ELAVL1, ELF2, ELF3, ELOA, ELOC, ELOVL5, ENAH, ENO1, ENPP2, ENTPD1, EPHB3, EPHX1, EPHX2, EPO, ERCC2, ERN1, ERO1A, ESR2, F10, F11R, F2, F5, F7, F9, FABP1, FABP2, FABP3, FABP7, FAM162A, FAU, FBN1, FETUB, FGA, FGB, FGG, FGL1, FH, FIBP, FILIP1L, FIS1, FKBP1A, FKBP1B, FLI1, FLNA, FLNC, FLOT1, FLT4, FN1, FNTB, FOS, FOXC1, FOXP1, FPGS, FTH1, FUT7, FUT9, FXYD5, FYN, GAPDH, GATA2, GATA5, GBA1, GBE1, GBP1, GC, GCHFR, GCK, GCLC, GDA, GDI2, GDNF, GIPC1, GJA1, GLO1, GLRX, GLS, GLUD1, GLUL, GNAI1, GPI, GPX1, GPX3, GPX4, GRIN1, GRK1, GRN, GRWD1, GSN, GSTO1, GSTP1, GSTT1, GTPBP4, HABP2, HADHA, HBEGF, HCK, HDAC1, HDAC3, HDAC5, HDAC6, HDLBP, HEMGN, HEPACAM, HERPUD1, HEXB, HFE, HIF1A, HLA-A, HLA-DPA1, HLF, HMGB1, HMGCR, HMGN2, HMOX1, HNF4A, HNRNPC, HNRNPK, HNRNPL, HOXB5, HSD17B4, HSP90AA1, HSP90AB1, HSPA4, HSPA8, HSPB1, HSPB2, HSPE1, HSPG2, ID1, ID2, IER3, IFNA2, IGF1, IGF1R, IGF2, IGFALS, IGFBP1, IGFBP5, IKBKB, IL10, IL11, IL12A, IL12B, IL17RD, IL1B, IL1R1, IL6R, IL6ST, ING2, INS, INTS13, INTS3, IPO11, IQGAP1, IRS2, ITCH, ITGA6, ITGAL, ITGAV, ITGB1, ITGB2, ITGB4, ITLN2, ITSN1, JAG2, JAK1, JAK2, JUNB, KCNMA1, KCNT2, KEAP1, KLF2, KLF5, KLF9, KLKB1, KNG1, KRAS, KRIT1, L1CAM, LAMA5, LAMC2, LAMP1, LCAT, LCP1, LDHA, LDHB, LEP, LGALS1, LGALS9, LIMS1, LIPC, LMX1B, LPAR1, LPL, LRG1, LRP1, LTA, LTA4H, MAD2L1, MAN2B1, MAP1B, MAP1LC3B, MAP2K2, MAP2K4, MAP2K6, MAP3K8, MAPK1, MAPK14, MAPK6, MAPK8, MAPRE1, MAPT, MB, MBL2, MBP, MCFD2, MCL1, MDK, MDM2, ME3, MED1, MED28, MEF2A, MEF2C, MELTF, MEOX2, MEST, METAP2, MGST1, MGST2, MIA, MIA3, MICU1, MIF, MKI67, MMP13, MMP2, MMP9, MPL, MPZL1, MSN, MSRA, MSRB2, MT-CO2, MTDH, MTF1, MTTP, MX1, MYC, MYCN, MYO1C, MYOD1, MYOF, NAA15, NAMPT, NBR1, NCF1, NCF2, NCOA4, NDUFS1, NEDD8, NELFA, NF1, NFE2L2, NFKB1, NFKB2, NFKBIA, NFYB, NHERF1, NID1, NKAP, NMI, NOL7, NOLC1, NOS2, NOTCH1, NPM1, NPY, NQO1, NR1D1, NR1H4, NR3C1, NRG2, NRN1, NRXN2, NT5C2, NT5E, NTRK1, NUCB2, NUCLEOLIN, NUP62, NUP88, NUPR1, OCLN, OGDH, OGG1, OSGEP, P2RX5, P4HB, PABPC1, PAK2, PARD3, PARVG, PCBP2, PCDHA8, PCDHGC5, PCNA, PDCD2L, PDCD6, PDE11A, PDGFA, PDIA3, PDIA6, PDLIM1, PDLIM7, PDZK1IP1, PEAR1, PEF1, PEPD, PFDN5, PFKFB4, PGD, PGK1, PHPT1, PHYH, PIGR, PIK3C2A, PIK3C2B, PIK3CG, PIK3R1, PIK3R3, PIK3R6, PIN1, PIP5K1A, PKP4, PLA2G1B, PLA2G3, PLAUR, PLCD1, PLCD3, PLCG2, PLG, PLIN2, PLOD2, PLPP1, PLPP2, PLPP5, PLS3, PLSCR1, PLXNB3, PMM2, PNPLA2, POLR2G, POLR3H, POMC, PON2, POSTN, PPA1, PPM1G, PPP1CB, PPP1R14B, PPP1R8, PPP2R1B, PPP3R1, PPWD1, PRDX1, PRDX6, PRKAB1, PRKCH, PRKCSH, PRL, PROC, PROS1, PRPF19, PRSS1, PRSS2, PRXL2A, PSAP, PSEN1, PSMA3, PSMB4, PSMB8, PSMC2, PSMC3, PSMD4, PSME1, PTGDS, PTGIS, PTGS2, PTK2B, PTP4A1, PTPA, PTPN23, PTPN6, PTPRB, PTPRC, PTPRM, PTTG1, PTTG1IP, PYGB, PYGM, QSOX1, RAB11A, RAB1A, RAB2A, RAB7A, RAB8A, RAC2, RACK1, RALBP1, RANBP1, RAP1A, RAPGEF1, RASSF2, RASSF5, RBM39, RBMX, REL, REN, RERE, RFC4, RGS3, RHOA, RHOT1, RHOT2, RLF, RNF7, RNH1, ROBO4, RORA, RPL13A, RPL14, RPL17, RPL19, RPL23, RPL24, RPL26, RPL27A, RPL30, RPL31, RPL32, RPL36, RPL37, RPL37A, RPL5, RPLP1, RPLP2, RPN1, RPS12, RPS13, RPS14, RPS15, RPS15A, RPS18, RPS20, RPS24, RPS25, RPS27, RPS27A, RPS29, RPS7, RPS8, RPSA, RTN1, RTN4, RTN4IP1, RUBCNL, RXRA, S100A4, S100B, S1PR1, S1PR4, SAA2, SAMD1, SAT1, SCARB2, SCFD1, SCG2, SDC2, SDC3, SDC4, SDCBP, SDF4, SDHA, SDHD, SEC14L1, SEC61A1, SEC61B, SELENOP, SEMA3A, SERP1, SERPINA1, SERPINC1, SERPINE2, SERPING1, SERPINH1, SESN1, SET, SHH, SIRT1, SKP2, SLC12A2, SLC17A5, SLC1A3, SLC23A1, SLC25A5, SLC29A1, SLC2A1, SLC3A2, SLC7A3, SLC7A7, SLC9A1, SLCO1C1, SLIT1, SMAD4, SMAD6, SMC1A, SMPD1, SMURF2, SNAP23, SND1, SNN, SNX27, SOAT1, SOCS1, SOD1, SOD2, SOD3, SOX4, SOX9, SP1, SPARC, SPI1, SPINT1, SPTLC1, SREBF1, SREBF2, SRGN, SRI, SRP54, SSB, ST3GAL3, STAB2, STARD4, STAT1, STAT3, STC1, STIP1, STMN1, STX4, STXBP3, SUMO1, SURF4, SYK, SYMPK, SYNGAP1, SYNPO, TALDO1, TBCA, TCF3, TCP1, TERF2, TFG, TFPI, TGFB1, TGFB2, TGM2, THBS4, THRA, TIA1, TIMP2, TJP2, TMA7, TMBIM1, TMEM43, TMEM97, TMSB10, TMSB4X, TNC, TNFRSF11A, TNFRSF11B, TNIK, TNMD, TNNC2, TNNI2, TNXB, TOLLIP, TP53, TPM3, TPT1, TRADD, TRAF2, TRAF4, TRIP11, TSC1, TSG101, TTPA, TUBB4B, TUSC2, TXN, TXN2, TXNIP, TYRP1, U2AF2, UBA1, UBA52, UBAC1, UBAP2, UBC, UBE2I, UBE2N, UBXN7, UCHL1, UCN, UCP2, UGT1A1, UQCR10, USF1, USP15, VAPA, VAV2, VBP1, VCP, VDAC1, VDR, VIM, VTCN1, VTN, WAS, WASL, WBP2, WDR1, WNK1, WNK4, WNT11, WTAP, WWP2, XBP1, XIAP, XPA, XRCC5, YARS1, YBX1, YWHAB, YWHAZ, ZC3H12A, ZFP36L1, ZMIZ1, ZNF207

Column: 1471-2164-10-490.nxml--Gene
Caption: been interesting to see the effect of cold exposure on this gene. Nevertheless, table **4**  A selection of cold induced angiogenic genes predicted in this workAPOEFN1GRNHMGB1HSPG2ITGALMAPK1MMP9NCLPLAURRHOASOD2
Genes (12): APOE, FN1, GRN, HMGB1, HSPG2, ITGAL, MAPK1, MMP9, NUCLEOLIN, PLAUR, RHOA, SOD2
